Paper: PMC10814747
Gene lists read by software from the paper's tables and supplementary files (Rummagene). Names were converted to human gene symbols, whatever the organism studied; row order is not kept.

Column: diseases-12-00007.nxml-Table_3-Substrates_Interactors
Genes (9): ANXA1, AR, CDKN1B, DLG1, ESR2, SOD1, TSC1, TSC2, UBE3A

Column: diseases-12-00007.nxml-Table_2-GENES
Genes (13): ATP10A, CLOCK, CNTNAP2, DAB2, GABRB3, MAGEL2, NDN, NOP9, NSMCE3, OXTR, PTGER4, SNRPN, UBE3A
